Paper: PMC9650402
Gene lists read by software from the paper's tables and supplementary files (Rummagene). Names were converted to human gene symbols, whatever the organism studied; row order is not kept.

Column: fnagi-14-974690.nxml--Unnamed_0
Caption: were used to perform RT-PCR. The primers for the selected genes are listed in **Table 1**  Sequences of primers used for RT-PCRGAPDHTNF-αIL-1βIL-6PSD-95synaptophysinsynapsin-1BDNF
Genes (5): BDNF, GAPDH, IL6, SYN1, SYP
